Paper: PMC7738195
Gene lists read by software from the paper's tables and supplementary files (Rummagene). Names were converted to human gene symbols, whatever the organism studied; row order is not kept.

Column: v1.xml-Table_1-Gene_Symbol
Genes (13): BCAS3, BRIP1, EFCAB3, INTS2, MARCHF10, MED13, METTL2A, MRC2, NACA2, TANC2, TBX2, TBX4, TLK2
